Paper: PMC10778028
Source: Rummagene, which extracts columns of genes from supplementary tables. Genes are given as human symbols even where the study used another organism, and not in the table's order.

Column: cancers-16-00022.nxml--Protein
Caption: kidney cancer satisfied the criteria, and meta-analysis results for these proteins are summarized in **Table 4**  List of proteins from prostate, bladder, and kidney cancers included in meta-analysis. Combined statistics for these proteins are also depictedAMBPCALD1CD59FABP5ITIH4MARCSNME1NPMPTGDSSCTM1C3EHD4LGALS3BPS100A8ALDOAANXA4COL18A1COX6B1CRYABFABP1LDHAPCK2PEBP1PKM
Genes (22): ALDOA AMBP ANXA4 C3 CALD1 CD59 COL18A1 COX6B1 CRYAB EHD4 FABP1 FABP5 ITIH4 LDHA LGALS3BP NME1 NPM1 PCK2 PEBP1 PKM PTGDS S100A8
